Paper: PMC6901116
Gene lists read by software from the paper's tables and supplementary files (Rummagene). Names were converted to human gene symbols, whatever the organism studied; row order is not kept.

Column: NIHMS1541595-supplement-Sup_Tab1.docx-0-GeneSymbol
Caption: TBK1 interactors, including TANK, TBKBP1, AZI2, OPTN, and IKKγ (IKBKG) (Extended Data Fig. 4b, **Supplementary Table 1**)
Genes (36): AARS2 ANKS1A ATG2B AZI2 BCR CD2AP CTTN DHPS GTF2H2 GTF2H2C GTF2H2C_2 HAUS4 IKBKG KIFBP LARP1 MCM2 MRE11 MRTFB N4BP1 NUP155 OGA OPTN PCM1 PTPN23 RPTOR SCFD1 SUCLA2 TANK TBK1 TBKBP1 TLN2 TPGS1 UPRT USO1 VCL VPS52
